Paper: PMC5388596
Source: Rummagene, which extracts columns of genes from supplementary tables. Genes are given as human symbols even where the study used another organism, and not in the table's order.

Column: NIHMS807677-supplement-1.docx-0-Gene; NIHMS807677-supplement-1.docx-1-Gene; nihms807677.nxml--Gene
Caption: of these bases and a mean 20-fold coverage of 78.9% of the targeted sequences (**Supplementary Information**)
Genes (16): UBQLNL MYO18B ARHGAP32 PXN MYG1 TP53BP1 PPP1R12B LRRC56 NWD1 MYO9A EPS15 TBC1D10C UNC45B DCTN5 GABRP PIK3C2A

Column: NIHMS807677-supplement-1.docx-2-Gene
Caption: of these bases and a mean 20-fold coverage of 78.9% of the targeted sequences (**Supplementary Information**)
Genes (16): TLR5 DMBT1 SPG11 CIDEC FLNC PYGM AQP6 FBN2 MYOM2 SLCO1B1 FBLN5 MYO6 PRICKLE1 KRT8 SLC25A15 ANKK1

Column: NIHMS807677-supplement-1.docx-3-Gene; NIHMS807677-supplement-1.docx-4-Gene; NIHMS807677-supplement-1.docx-5-Gene
Caption: of these bases and a mean 20-fold coverage of 78.9% of the targeted sequences (**Supplementary Information**)
Genes (20): DISP1 PYGM TBX2 SLC25A15 DMBT1 AQP6 PRICKLE1 MYOM2 FBN2 EPHA2 TLR5 FBLN5 SPG11 COQ8B CIDEC MYO6 SLCO1B1 ANKK1 KRT8 FLNC
